Source: Rummagene, which extracts columns of genes from supplementary tables. Genes are given as human symbols even where the study used another organism, and not in the table's order.

Genes (411): TERT, PHOX2B, EZR, MNX1, BCL2, CALR, TCF3, ID2, NTRK1, EPHA7, ASXL1, GATA1, CCNB1, EIF3E, RIN2, AFF3, RLF, STK11, GRIN2A, DDX1, USP6, FBLN2, ELF3, GNAS, BCL11A, DNM2, COL3A1, APOBEC3B, MYCN, CCR7, HOXA1, SDC4, RPN1, DDX10, SOCS1, EGF, PRCC, ACVR1, WWTR1, C6, EXT1, CHST1, KLK2, MED12, SS18L1, SRC, RPL5, KAT6B, CNBD1, MITF, NOTCH2, SFRP4, MLF1, PTPRC, CD28, AK2, LARP4, DDX5, MSH6, DDB2, SP8, CEP89, FANCE, JAK2, PPP6C, NKX2-1, CYP2C8, MYB, F2, RHO, BCL7A, PPP2R1A, B2M, DCT, ZBTB1, NCOA4, RNF213, DAXX, ARHGEF1, ETNK1, PRRX1, RSPO2, PTPN6, NUTM2A, PTPN1, LMO1, YOD1, NUP98, ALB, ZMYM3, PLCG1, RSPO3, TAF1, MET, C3, TNN, IL21, MYH1, SSX1, H3-3B, TBXT, PPFIBP1, ABI1, ANK1, PAX7, RMI2, A1CF, NF1, SMARCA4, F7, MYH11, NBEA, RALGDS, SUZ12, BRD4, PAX8, FCRL4, FBL, TSC1, ID1, S100A7, TCL1A, CHST11, CSF1, MPL, KRAS, USP8, CLIP1, MLLT6, CA4, WAS, C5, ZBTB16, HOXC13, FAH, CD209, RP1, CDKN1A, CER1, CSF3, CDK12, KCNJ5, LAT, CCR4, CIC, MYOD1, NFIB, ZCCHC8, DCAF12, FLT3, ALK, CRTC1, CSMD3, CD74, HOXA13, TPM3, FLCN, PER1, MAX, ABL1, HSP90AA1, ERG, RCC2, POLD1, IL7R, FSTL3, PTK6, TENT5C, EIF4A2, FOXO3, ZNF19, PDCD1, ZNF479, CDC73, CEP43, RBM10, FLI1, MYH9, FOXO1, BLM, CDKN2A, TNF, ERBB4, SF3B1, ARHGAP26, WNK2, DDR2, PRPF4, IK, ACKR3, PDGFB, BCL11B, CNOT3, HSP90AB1, TRIM2, KAT6A, MB, PRDM2, ATIC, SRGAP3, IKZF1, HRAS, F5, ZNF429, ESR1, CD274, FANCD2, PBX1, NUP214, CCND2, DROSHA, LZTR1, CHEK2, MSI2, NFE2L2, POT1, FANCA, PABPC1, SFPQ, BCL6, CSF3R, MAL, SP1, RET, PCM1, CR1, KDM5A, CD27, MUC4, CDH11, SDHC, PSD, POLQ, FAT3, LCP1, BCL9, GAS7, BCL2L1, IL6, FEV, TP63, PTPRB, ELL, TAL2, PMS2, TH, SUFU, FOXR1, CDK1, MAF, ARNT, AK3, CUL3, APC, KIT, KL, RGPD3, XPA, AK1, HOXD13, ZNF384, PRDM16, F12, POU5F1, TMPRSS2, COL1A1, WWP2, FAM131B, AKT1, SIRPA, RAD21, MDM2, RHOH, TEC, MT2A, DCD, RBM15, SYK, CTNND2, HOXD11, TG, AKT2, FAT4, VAV1, ETV5, ATP2B3, EML4, PAFAH1B2, SGK1, AXIN1, RDM1, NR4A3, AKT3, WT1, MN1, KMT2A, ITK, P2RY8, MED1, CRTC3, GNA11, MUC1, VTI1A, ISX, DDX6, NRG1, SND1, EPAS1, TRRAP, BMP5, PRPF40B, STAG2, CASP8, IDH2, BCR, FAM47C, ATP1A1, FGFR2, NCKIPSD, TRAF7, BTK, STIL, LSM14A, EN1, NFATC2, NF2, GATA3, ZNF521, CRLF2, AFDN, HOXA11, LIFR, MUC16, SMAD2, ZNF331, DCAF12L2, MLLT1, RAN, CUX1, DRG1, BUB1, CD79B, TPM4, NUTM1, PIK3CB, RPL10, ACSL6, NIN, PDCD1LG2, ATR, ARC, JAK3, MTCP1, CARD11, KIF5B, MECOM, HLA-A, LARP4B, PTPRT, ERCC5, CDC7, CLP1, IL21R, FCGR2B, DUX4, MUTYH, SLC34A2, PREX2, SKI, KMT2D, MDM4, H3C2, PC, PPARG, SPECC1, ERCC4, MMUT, TNFRSF14, PDE4DIP, TF, BCOR, BRCA1, ZNF3, NACA, KTN1, HIP1, NDRG1, OXR1, FOXO4, TFRC, CTNNA2, TCP1, RD3, RGS7, TFEB, NCOR2, CBFA2T3, CYSLTR2, SEPTIN6, OLIG2, KDM6A, RUNX1, SLC45A3, MGA, ZNRF3, PRF1, NCOR1, EGFR, GATA2, PBRM1, FAM135B
Column: 41525_2021_229_MOESM2_ESM.xlsx-Supplementary_Data_1q-Unnamed_15
Caption: Table **1**  Supplementary Data 1

Genes (697): PICALM, AFF1, BARD1, KLF4, SUFU, EPAS1, ACKR3, TCF7, ALK, SIRPA, KAT6B, SP6, CP, CD79B, NUP98, BRCA2, NCOR1, IKZF1, CBL, TPR, ELK4, EXT1, CD74, F5, TFE3, RD3, DCAF12, PRDM1, SMC1A, RGS7, PRKAR1A, OXR1, NBEA, CRTC1, C7, BTK, SFPQ, TMPRSS2, HOXC13, CREBBP, EBF1, GATA3, KMT2A, CNTNAP2, PHOX2B, TPM4, CHST11, FLI1, PTPN1, MYCN, DCTN1, HEY1, NOTCH1, CHD7, HOXA1, ETNK1, PRKCB, GMPS, IRF4, PDE4DIP, CHST1, NBN, CLTCL1, FOXA1, POLE, PTPN11, AKAP9, MUC4, STIL, FANCA, GPHN, SMAD2, TBXT, CSF1R, CDH17, FBL, PAX5, MSH6, BRIP1, PER1, SND1, IL7R, BAP1, MYH11, PAX7, ETV6, COL3A1, ELN, POLQ, NCKIPSD, EGF, DCC, STAT6, HIC2, PIK3R1, PDGFRA, ERBB4, NCOA4, CRLF2, RANBP2, CSF3, TGFBR2, FAM47C, RSF1, TOP1, FST, NCOA1, SP8, NUTM1, KIAA1549, AKT1, ASPSCR1, ABI1, BRD4, PTPRC, ASXL2, ERC1, ARNT, VAV1, TPM3, FANCG, CALR, CDKN2A, REL, PIM1, PRDM16, FUS, MNX1, F12, POU5F1, ETV4, TP53, BCL9L, ETV5, TAF15, NUP214, ERCC2, CANT1, SSX1, SRC, SMARCE1, EXT2, FGFR2, NCOA2, PRCC, FOXO4, AK3, BCL9, MLLT11, ZNF479, IDH1, CCND1, LAT, PRPF4, USP8, WDCP, MTOR, BRCA1, EML4, ATF1, NUTM2A, DDX1, DDR2, IL6ST, LRIG3, ZNF19, KNL1, HOOK3, JAZF1, H3-3A, TNC, RUNX1T1, BCL11B, STAT5B, TK1, DAXX, CYSLTR2, RNF213, RAD51B, HIP1, EZH2, SH2B3, SMARCA4, CAMTA1, SYK, FAT1, POU2AF1, CSF3R, JAK3, RHO, KNSTRN, SGK1, MYO5A, SF3B1, FBLN2, AMT, H3C2, TH, FANCE, LIFR, KAT7, BCR, APC, HIF1A, RCE1, KMT2D, WT1, CCND2, NUTM2B, MAFB, ALB, ITK, FHIT, PPM1D, NSD1, LPP, MTCP1, FLT3, SPOP, AXIN1, BRD3, CDX2, CR1, PF4, APOBEC3B, TF, PBRM1, DROSHA, PDGFRB, ATM, RAD21, RIN2, C3, RBM10, ITGAV, PSD, POT1, CEBPA, TRRAP, CYLD, ELL, MYH1, TLX3, CARD11, ZFHX3, CDC73, GPC3, STAT3, ARHGAP5, MAML2, GOLGA5, CEP89, KDM6A, ATP1A1, RABEP1, ZEB1, PPFIBP1, NIN, ERBB2, NF2, ROBO2, ARHGEF12, STAG1, SMO, ZRSR2, DCAF12L2, GAS7, FAM131B, KLK2, FOXO1, YOD1, PIK3CA, TAF1, CD7, IKBKB, JAK2, ELF4, RAP1GDS1, SBDS, TAL1, UTY, CIC, RET, EPHA3, BUB1B, CCR7, NRG1, NAB2, TNK1, MYOD1, CSF1, ACSL6, MUTYH, ZNF384, FGFR1, HLA-A, ID3, IDH2, KDSR, HR, EWSR1, EP300, FOXL2, LCK, COA1, CEP43, RNF43, TCF12, TET1, FNBP1, CSMD3, FCGR2B, RP1, C5, CRNKL1, MALT1, AFF4, LIF, GC, IRS4, F3, ROS1, MLLT6, PRRX1, SDHA, MYH9, CD2, AFDN, RUNX1, NKX2-1, RARA, MSH2, SUZ12, SLC34A2, ERCC3, FAS, FGFR4, POLD1, AMER1, CCNB1IP1, MRTFA, ERBB3, EZR, DNAJB1, MAP3K13, CTNNB1, IST1, MN1, FAH, RBM15, WAS, LYL1, DDX5, AXIN2, EPS15, SPEN, CXCR4, ACVR1, ZNRF3, PTPN13, ELF3, LMNA, MYB, TSC1, AIP, TNFAIP3, SFRP4, OLIG2, BCL2L12, AK2, LARP4, SMAD3, FANCD2, PTPN6, BIRC6, BCL3, HSP90AA1, KDM5C, CTNNA2, LARP4B, PAX8, CASP8, WIF1, LHFPL6, IK, SMARCD1, MTA1, SH3GL1, MLLT3, THRAP3, CDK4, TFRC, PIK3CB, PDGFB, FLNA, FGFR3, APOB, PBX1, SMAD4, SDHB, JAK1, BCLAF1, DNM2, ZNF429, PML, FANCF, PRKACA, SI, BLM, ATIC, MMUT, PALB2, TRIM3, ETV1, PTCH1, AKT3, NCOR2, SRSF3, BRAF, FLCN, STAG2, MPL, TENT5C, FCRL4, SS18, TSC2, BCL11A, LRP1, MDM2, NFE2, TBX3, CDK12, TCF3, PAX3, USP6, GK, KIT, MLLT1, PDCD1, LSM14A, MAP2, TG, SP9, ZNF3, CDH10, CHD2, FAM135B, GRIN2A, TLX1, SRGAP3, CIITA, FOXR1, UBR5, DNMT3A, PTPRT, KDR, CREB3, ARHGAP26, PABPC1, MB21D2, FAT4, FES, WWP2, CACNA1D, NONO, CD209, ZCCHC8, MYC, CDKN2C, RAF1, FAT3, PLCG1, CREB1, EN1, NF1, MAP3K1, CUL3, SP1, SKI, COL1A1, C6, CREB3L2, MUC16, ALDH2, DRG1, UBP1, SF1, KEAP1, NFKB2, DICER1, NTRK3, KDM5A, GNA11, TRAF7, BCL6, CLTC, GLI1, CRTC3, BUB1, COL2A1, HOXC11, CBLC, MECOM, PRDM2, MGA, PLAG1, PPP2R1A, MET, LRP1B, POLG, PDE4D, SALL4, CNBD1, KMT2C, FOXO3, BMP5, HOXD13, TFEB, RECQL, ZBTB1, GATA1, NUMA1, DCT, KCNJ5, KTN1, CA4, AFF3, SPECC1, ARC, PWWP2A, SEPTIN9, TSHR, PC, RALGDS, MEN1, CBLB, CARS1, WWTR1, SDHD, XPO1, PTPRB, PTK6, BCL7A, ASXL1, MAF, RECQL4, CCDC6, THRA, ESR1, SS18L1, MB, XPC, NTRK1, ARHGEF1, TCF7L2, ERCC4, GRM3, ZNF331, NFKBIE, TERT, HSP90AB1, CA2, NSD2, ARID1B, ERG, EIF3E, LMO1, TCL1A, ERCC5, DDX10, RMI2, QKI, CCR4, NTHL1, NSD3, CDH1, ZNF521, FANCC, ACSL3, LASP1, DDB2, ZNF2, CUX1, CBFA2T3, IL21R, KL, TRIM24, P2RY8, TRIM2, TRIP11, CHD4, CHEK2, CTNND2, GATA2, CLIP1, PCM1, CTCF, MLLT10, ZBTB16, EPHA7, MAP2K2, TBP, MSI2, PPARG, PTPRK, KAT6A, NT5C2, MSN, CNTRL, HNF1A, EIF4A2, HRAS, CNOT3, FIP1L1, EGFR, SETD2, NOTCH2, HLF, ABL1, NFATC2, ACVR2A, PMS2, EBP, CER1, PRPF40B, F7, RCC2, TRIM33, RPN1, ATR, TNFRSF14, PMS1, MLF1, FKBP9, CS, ECT2L, BCOR, TFG, MITF, ISX, LZTR1, TBL1X, MED12, FBXW7, NT5C, ARID1A, CCNC, FBXO11, GOPC, MED1, FLT4, ARID2, HNRNPA2B1, MUC1, F2, STK11, SETBP1, HOXA11, TET2, SLC45A3, BCL2, ECT2, ZMYM3, PARG, TRIM27, CREB3L1, MLH1, STRN, NR4A3, RLF, TP63, ANK1, IL2, PRF1, SHTN1, WNK2, GNAS, A1CF, CLP1, DGCR8, SMARCB1, AR, SEPTIN6, CDC7, BCORL1, PREX2, RGPD3, ATRX, CDH11, TEC, ATP2B3, FOXP1, ARAF, WRN, ABL2, CTNND1, TNN
Column: 41525_2021_229_MOESM2_ESM.xlsx-Supplementary_Data_1q-Unnamed_18
Caption: Table **1**  Supplementary Data 1

Genes (814): MUC16, HMGN2, ROBO2, MAPK1, STAT6, LRP1, SOCS1, NIN, BCL6, FAH, HOXD13, CD27, CALR, FAM135B, RUNX1T1, ETV5, SSX1, PTPN1, VHL, JUN, ELN, EBF1, SETBP1, CDK12, PDE4D, PRKCB, DDX1, RHO, RIN2, NCOR2, DDX5, CCNC, NKX2-1, KTN1, SP8, KIAA1549, C5, HEY1, TAL2, PABPC1, TAT, KLK2, LRIG3, BUB1, ARNT, HRAS, RPN1, PIERCE2, CEP89, CD274, HERPUD1, TMEM127, IKZF1, MALT1, RCC2, C6, FES, LPP, FLCN, MYOD1, NTHL1, DNAJB1, PRF1, IK, MN1, RBM15, SSX2, ARHGAP5, UBP1, ID2, PRKACA, KMT2A, IRF4, PTPRK, CHIC2, NR4A3, LMO1, GATA2, MLLT1, TNK1, ZNF429, FANCD2, BIRC3, PAX3, DCT, CDX2, PRPF40B, POLD1, OLIG2, IRS4, NFIB, FKBP9, TAF15, CA1, SRSF3, PDCD1LG2, ZBTB16, HOXC11, NUTM1, IL21R, CANT1, RPL22, EGF, BCL7A, CCR7, GAS7, BMPR1A, NFE2, BRD3, PTPN13, EXT1, KDM5A, CBFA2T3, STIL, CD209, JAK3, DNMT3A, GNA11, ZNF331, FCGR2B, CDH17, CNTNAP2, ZEB1, BCL11B, NCOA2, CLIP1, NFKBIE, GMPS, PIK3CB, BAP1, PMS1, EXT2, TPM4, MLLT3, ERBB2, NCOA4, AK1, CER1, TRIM27, CREBBP, GOPC, IDH1, TNC, TSC2, PTPRT, IL21, CXCR4, SH2B3, DCTN1, ACSL6, PF4, AK2, GRIN2A, CSMD3, FHIT, SMAD3, CDKN1A, FNBP1, COL2A1, KAT7, TFE3, WAS, RLF, BCL9, EIF1AX, ZCCHC8, S100A7, SDHC, FGFR2, CCND1, WWTR1, AKT2, CDKN1B, NCKIPSD, KRAS, BCL3, RECQL4, MAP2, FBL, RB1, IL7R, NOTCH1, KDM6A, BCL2L12, SRC, CCND3, PTPN6, MYCL, NUTM2A, SND1, PTPN11, DROSHA, EML4, TRIM33, SMO, TRIM2, RAD21, PPP2R1A, CD79B, LARP4B, RHOH, ATIC, ZRSR2, NSD1, CSF3, CTCF, AXIN2, MTCP1, BRIP1, XPO1, EED, CNOT3, TBL1XR1, EWSR1, NSD2, IDH2, HNRNPA2B1, NCOA1, RSPO2, KDSR, AFDN, HOOK3, RGS7, MTA1, RNF43, SMARCE1, FAM47C, ITGAV, ZNF2, PTCH1, EIF1, KMT2D, MGA, KAT6B, TMPRSS2, MDM4, TPM3, SOX2, ERCC4, KAT6A, AKT3, ZMYM3, CIC, TK1, HIF1A, PC, C3, PMS2, SRSF2, CDK4, SMARCD1, MT3, KDR, MAP2K2, TF, AR, ETV4, SMAD2, DCC, LRP1B, SETD2, STAG2, FBXW7, HOXD1, NOTCH2, TRAF7, CBLB, F12, PRKAR1A, CCNB1, NUP214, QKI, F3, MYH11, FANCC, ASPSCR1, FIP1L1, DGCR8, CDH10, HSP90AA1, ERBB4, CTNND1, ROS1, H3-3B, SLC45A3, RPL10, ETV6, PTEN, PDGFRB, PIM1, CCR4, SDHB, KNSTRN, BMP5, LIF, MED12, PLCG1, CREB3L2, SDC4, RPL5, FOXO4, LSM1, LASP1, ELK4, BARD1, FOXA1, HOXA11, RAD51, MPL, SPOP, KCNJ5, NUMA1, VAV1, MLLT10, MLLT6, NPM1, DCAF12, TP63, TRIM24, PTPRC, CRLF2, RNF213, RAF1, TBP, ZNF3, HSP90AB1, KL, PAX8, ELF3, MAP3K13, ABI1, KIF5B, CDC6, TBL1X, PAFAH1B2, POLE, GRM3, MSH2, HMGA2, ASXL2, RARA, COA1, APOB, CDH1, H3C2, ID1, OXR1, RSF1, TSC1, SET, TCF12, ALB, SEPTIN5, NF2, COL3A1, CREB3, FOXP1, SP1, FUBP1, TG, ZBTB1, HOXD11, RAN, KEAP1, BCL9L, SFRP4, TSHR, PBX1, KNL1, CA2, MEN1, RALGDS, PRDM16, EPAS1, HOXA1, CDK1, MT2A, ACVR2A, KIT, FANCF, CHD4, ALK, SHTN1, SGK1, CAMTA1, RMI2, OTC, SH3GL1, SUFU, MAML2, PICALM, CS, ZFHX3, LHFPL6, PREX2, CARS1, CASP8, IL7, PAX5, KMT2C, EPS15, LAT, AFF4, DDR2, IKBKB, CBLC, GPHN, GC, RBM10, MECOM, SBDS, TBX3, SP6, ERC1, UBR5, NRAS, CCDC6, MNX1, TCF7L2, SKI, SLC34A2, FAS, PDC, ERCC5, TEC, F2, ARHGAP26, BTK, TPR, EP300, WT1, GLI1, BRAF, AXIN1, A1CF, DDB2, ARID2, NBN, RCE1, TH, NTRK3, NUP98, RDM1, ABL2, MMUT, NUTM2B, SMAD4, XPC, USP8, MET, CTNNB1, ESR1, OMD, SDHAF2, MYH1, HLA-A, CCNE1, MYC, SMC1A, TCEA1, CRTC1, TCL1A, TOP1, DAXX, IST1, RGPD3, ARAF, TNF, FGFR1, SRGAP3, CDKN2A, ANK1, TNFRSF14, MAF, CD7, GNAQ, FIBP, CHST11, REL, MAP2K1, F7, IL2, FOXO3, FGFR4, DEK, IL6ST, PTPRB, CHST1, MB, FOXR1, GPC3, PPFIBP1, SMARCA4, BCLAF1, SPEN, ECT2L, PSD, FBLN2, CDK6, HOXC13, CA4, KDM5C, PSIP1, BLM, AKAP9, BRCA1, BCR, NONO, WNK2, ARHGEF12, COL1A1, AFF3, TET1, WIF1, PDGFRA, NFKB2, TAL1, STAT5B, MYH9, SEPTIN9, FBXO11, FCRL4, SUZ12, HOXA9, FANCG, RHOA, MUC1, RNF2, PDGFB, GNAS, POT1, PTK6, ACKR3, ZNF479, CD74, CYLD, CCNB1IP1, PRCC, MYB, CIITA, CP, CREB3L1, FAM131B, LARP4, ARID1A, ELF4, PPP6C, GK, NT5C, LSM14A, POU5F1, DRG1, VTI1A, FANCE, EIF4A2, RET, TBXT, DUX4, PALB2, AKT1, TET2, TCF3, FANCA, P2RY8, MITF, PDCD1, MLH1, LCK, PDE4DIP, ZNF19, ATM, SMARCB1, NTRK1, RUNX1, CUL3, PCM1, BCL10, CR1, CLTCL1, TAF1, LYL1, BCL11A, PIK3R1, SIRPA, JAK1, MUC4, SS18, MAP3K1, ATRX, PLAG1, RANBP2, NBEA, DDX6, SYK, MLF1, CDC7, ABL1, EIF3E, DDIT3, GATA3, EPHA3, BCL2, NT5C2, THRAP3, CD79A, USP6, MYCN, ISX, CNBP, PPM1D, TGFBR2, TCP1, CRTC3, NSD3, FOXO1, THRA, CTNNA2, STAT3, DDX3X, TERT, SF3B1, SFPQ, CHD2, SEPTIN6, STAG1, ALDH2, IL6, POU2AF1, ATF1, MAP2K4, WWP2, STK11, PBRM1, BIRC6, CLTC, CDC73, ATR, FEN1, BRCA2, PER1, AMER1, TENT5C, DDX10, CDH11, FAT1, CSF1, AMT, CTNND2, MAX, CYP2C8, BCL2L1, TFG, RAD51B, CYSLTR2, MTOR, MYO5A, MAL, NF1, ZNRF3, DCD, ETV1, NRG1, POLQ, CNBD1, PIK3CA, NACA, SF1, PRDM2, RD3, ACSL3, CBL, LCP1, AFF1, FST, BRD4, RABEP1, ARID1B, TLX1, FLNA, YOD1, LIFR, PRDM1, LMO2, HIP1, FH, GOLGA5, FUS, CSF3R, DCAF12L2, APOBEC3B, TRIM3, TNN, JAZF1, CCND2, SDHA, NFATC2, CEP43, ECT2, TFPT, FGFR3, RSPO3, FLI1, ERBB3, PHF6, PRPF4, MSI2, HLF, TFEB, CUX1, JAK2, LMNA, TCF7, SI, H3-3A, ZNF521, CHD7, EZR, HNF1A, RAP1GDS1, ARHGEF1, FOXL2, ATP2B3, TP53, ETNK1, NCOR1, MDM2, ITK, BCOR, PHOX2B, PAX7, NDRG1, APC, ERG, ATP1A1, CSF1R, HIC2, HR, C7, NAB2, DICER1, MUTYH, SALL4, PML, CACNA1D, MSH6, EGFR, KLF6, CDKN2C, COX6C, CREB1, BUB1B, MSN, DNM2, ERCC2, SDHD, MAFB, FLT4, TNFAIP3, CARD11, ELL, YWHAE, LEF1, EBP, RECQL, ASXL1, CBFB, LZTR1, HOXA13, CD28, BCORL1, PARG, MLLT11, TRIP11, AK3, ARC, MRTFA, ERCC3, CD2, MYD88, WRN, CHEK2, RAC1, EZH2, CHCHD7, FLT3, FSTL3, EPHA7, PRRX1, MB21D2, AIP, STRN, SS18L1, PPARG, MED1, RP1, WDCP, RNF4, PWWP2A, B2M, ZNF384, POLG, F5, ACVR1, NFE2L2, CNTRL, XPA, UTY, TRRAP, TFRC, SPECC1, CRNKL1, FAT4, TNFRSF17, FAT3
Column: 41525_2021_229_MOESM2_ESM.xlsx-Supplementary_Data_1r-Unnamed_3
Caption: Table **1**  Supplementary Data 1

Genes (786): KDR, NIN, GATA1, CSF1, IKZF1, BRCA1, BCL7A, POLG, RSPO2, TENT5C, EPHA3, PC, CDK4, LMNA, GOLGA5, WNK2, FOXO3, NCOR2, BUB1B, BMP5, DDX6, TNF, NCOA4, ROBO2, DNM2, BCL10, FAM131B, CDC7, FGFR3, MLLT1, LMO1, SRGAP3, ETV1, PTCH1, KDM5C, PDC, CHD2, KL, RET, CALR, KIAA1549, C3, RAD21, SBDS, NUP98, HIC2, GNA11, AKAP9, PTPRK, ATF1, CCDC6, LCP1, F3, WAS, POT1, FAT1, SS18L1, ATP1A1, CHD4, ZNF331, ATRX, KAT6A, XPO1, STRN, PTPN13, NPM1, H3-3B, FLT3, RSF1, ACSL6, GLI1, BARD1, DAXX, TF, HOXA1, ANK1, ETV5, AIP, OMD, ARID1B, NUTM2B, WWP2, BCL11B, BCL2, KLF4, HOXD11, MNX1, ARAF, CD209, SRC, MAP2, MAP2K4, RABEP1, MPL, NUP214, IL21, SDHB, LAT, ZCCHC8, POLQ, CHST1, TSC1, ERCC5, ARHGEF1, F7, HERPUD1, PCM1, CBLB, MYB, PIK3CA, YOD1, CHIC2, USP8, BCL2L12, PSD, MLF1, RAN, SLC45A3, XPA, MAP3K1, CHD7, AFF3, FLCN, MLH1, ARID2, NTHL1, KMT2A, CDH11, SRSF2, MLLT6, MAPK1, BLM, FBL, PIK3CB, ATM, PIK3R1, ERCC3, HLA-A, DCAF12, MTOR, PTPRT, RPL10, FCRL4, ATP2B3, TRIM2, EIF4A2, DDX10, DCC, PRDM2, MLLT3, AKT3, STAG1, NRG1, PDE4DIP, ID3, ELK4, EML4, SF1, CDH1, SS18, PDGFB, CRLF2, DCTN1, IL21R, RGPD3, ESR1, REL, LRP1B, SYK, NOTCH1, MAF, PBX1, FGFR1, EXT2, CCNB1, TFPT, DDB2, AXIN1, TP63, STIL, HEY1, PICALM, CDK1, MAP2K2, TRIM33, ZBTB1, CCND3, AFDN, STAT5B, ZNF429, SPECC1, ERCC4, CREBBP, DDX3X, SF3B1, CCND2, DDX5, PTK6, NAB2, A1CF, ARHGEF12, SALL4, HR, HOOK3, POU2AF1, PTPRC, ZNF521, FOXL2, APC, PAX3, CD74, CHEK2, BCL6, MSH2, ZNF479, CREB3L1, KIF5B, TCP1, FBXW7, SETD2, MYH11, KNL1, BTK, PRPF40B, KDSR, LRIG3, COL3A1, MRTFA, FANCG, FUBP1, TSHR, FKBP9, ACVR2A, TGFBR2, KIT, ABL1, PWWP2A, CD7, CACNA1D, TLX1, FBLN2, NACA, CHST11, FOXA1, THRAP3, MYH9, TH, CP, KDM5A, ARNT, PSIP1, CA2, HIP1, HOXC11, JUN, CBFB, CUL3, PABPC1, ECT2, PBRM1, CNTNAP2, F5, GK, ACKR3, CD274, RNF2, ETV6, FANCF, HIF1A, NT5C2, CYP2C8, AMT, BRIP1, BMPR1A, CTNND1, CNTRL, CS, HLF, CRTC1, FLT4, CDKN1A, SP9, PRDM1, NONO, SMARCB1, CSMD3, PARG, MN1, POLE, LSM14A, SPOP, ERG, CYSLTR2, CDH10, RHOH, ITK, TLX3, NFKBIE, ETNK1, USP6, PPM1D, TPM3, SUZ12, MUC4, RECQL, KNSTRN, FAM47C, FAT3, IL7, HSP90AA1, ZNF2, BCLAF1, WIF1, IK, CAMTA1, PDGFRB, DDX1, WDCP, B2M, CR1, TMEM127, CCNC, NRAS, EWSR1, SMARCD1, TAL2, FST, CDKN1B, DGCR8, LMO2, JAK2, CD28, NT5C, RMI2, TNFRSF14, PMS2, ZNF3, AK3, NOTCH2, MYH1, TNFAIP3, ELF3, CANT1, CARS1, RBM15, ERC1, H3-3A, NTRK1, CARD11, BAP1, MED12, GMPS, EPHA7, SDHA, SETBP1, TRAF7, SMARCA4, MAFB, GATA2, EN1, ATIC, RAP1GDS1, ERBB4, TET2, EGFR, MAX, KMT2C, RALGDS, FIP1L1, RAF1, NFKB2, FANCA, APOB, FH, SDC4, CEP43, AR, RECQL4, KCNJ5, SP1, IST1, GAS7, SFPQ, MGA, AK1, EZR, MAP3K13, ABI1, PRPF4, PTPN6, HOXD13, F2, TAF1, TRRAP, CLP1, MED1, MAML2, RD3, FOXO1, SET, C5, BCL3, IL2, CNOT3, AFF4, AFF1, KAT6B, P2RY8, H3C2, ARID1A, PDCD1, NCOA2, STK11, ID1, DDIT3, TFEB, CDC6, ZMYM3, NBEA, PALB2, KMT2D, ARC, SOCS1, DCT, PDGFRA, PPP2R1A, CSF3, ZNRF3, SH2B3, MLLT11, DDR2, MYO5A, TFG, AMER1, XPC, ZRSR2, NFATC2, CSF3R, NFIB, MITF, NCKIPSD, HOXA9, TERT, CBL, CDK12, SGK1, RNF4, TET1, PHOX2B, HNRNPA2B1, TCF12, CA1, ZNF19, FANCE, WRN, CYLD, NCOR1, STAT3, MB, BIRC3, POU5F1, IRF4, TBX3, DNAJB1, FES, RP1, NCOA1, TCF7, PTPRB, ASXL1, EIF1AX, CTNNA2, GOPC, FBXO11, FANCC, YWHAE, ABL2, CIITA, RANBP2, EZH2, SEPTIN6, EPS15, SMC1A, ID2, ATR, DNMT3A, PRKAR1A, RUNX1T1, MYCL, FNBP1, WT1, IRS4, NFE2L2, PAX5, IDH1, C2, SMAD4, TAT, GNAS, SOX2, RAC1, PRKCB, FAT4, RAD51B, CA4, BUB1, TRIP11, TBL1X, CIC, NUTM2A, MSH6, SMAD2, ACSL3, ALB, PRF1, PDE4D, MAP2K1, TNC, PML, NF2, SIRPA, TPM4, PAFAH1B2, MDM4, RARA, BRD4, CNBP, DROSHA, CDK6, GATA3, DICER1, MTA1, UBR5, TBP, SHTN1, PIM1, TCF3, AKT2, EP300, LZTR1, RNF43, EGF, NR4A3, MYOD1, RLF, TK1, FLI1, BCL11A, CRTC3, BRCA2, APOBEC3B, TCEA1, F12, MDM2, SMARCE1, GPHN, IKBKB, RNF213, PAX8, C6, CREB3, GRM3, ERBB3, SDHC, CTCF, CNBD1, NSD3, KTN1, ZEB1, DEK, KDM6A, JAK1, PMS1, CREB3L2, NKX2-1, ZNF384, ROS1, CTNNB1, TBXT, FOXO4, FAH, UTY, CCR7, SPEN, SMO, LARP4, TRIM27, GC, CCR4, FAS, MYD88, TEC, VAV1, CDH17, SUFU, MECOM, MB21D2, PRDM16, ARHGAP5, PPFIBP1, NDRG1, RPN1, BIRC6, GPC3, LIFR, RPL22, RB1, TFRC, SP8, TAF15, CBFA2T3, FAM135B, LRP1, SP6, CCNE1, STAT6, IL6ST, MET, COL2A1, MALT1, FLNA, MUC1, FGFR2, FEN1, CTNND2, POLD1, BRD3, TOP1, RGS7, FCGR2B, HOXA13, HOXC13, HSP90AB1, RPL5, PRCC, ALDH2, MMUT, EIF3E, ZBTB16, TP53, TSC2, HOXD1, THRA, NUTM1, TMPRSS2, CDX2, LEF1, AKT1, EBF1, NFE2, ELN, JAZF1, PREX2, OLIG2, NUMA1, PDCD1LG2, ASXL2, MUTYH, PER1, HRAS, ASPSCR1, PTEN, FANCD2, ISX, CREB1, STAG2, TRIM24, TPR, LCK, RBM10, RSPO3, COA1, CLTC, VHL, SH3GL1, ARHGAP26, FOXR1, PCBP1, CDKN2C, HNF1A, LPP, OTC, FOXP1, VTI1A, CEP89, COL1A1, RCE1, MLLT10, SMAD3, PTPN11, EXT1, ECT2L, CEBPA, SI, MEN1, HOXA11, CLTCL1, CUX1, BRAF, CRNKL1, ETV4, TNK1, GNAQ, WWTR1, RIN2, NBN, NTRK3, TBL1XR1, SFRP4, JAK3, IL7R, TG, TAL1, TNN, ERBB2, NSD2, SEPTIN9, KLF6, AXIN2, CD79A, ACVR1, TRIM3, KRAS, ALK, NF1, UBP1, CCND1, EPAS1, KEAP1, CCNB1IP1, EBP, DCAF12L2, BCORL1, MUC16, BCL9, TFE3, IDH2, CDKN2A, KAT7, C7, CXCR4, S100A7, LARP4B, ITGAV, SLC34A2, RHO, MYC, CDC73, LASP1, KLK2, CLIP1, SEPTIN5, PLAG1, PRKACA, BCL9L, ELL, RUNX1, ZFHX3, GRIN2A, AK2, TCF7L2, CD2, SRSF3, OXR1, MSN, FGFR4, RDM1, SKI, RCC2, QKI, FIBP, SND1, CER1, ERCC2, BCR, NSD1, BCOR, DRG1, PTPN1, CASP8, PAX7, FUS, PLCG1, ELF4, PPP6C, CSF1R
Column: 41525_2021_229_MOESM2_ESM.xlsx-Supplementary_Data_1r-Unnamed_6
Caption: Table **1**  Supplementary Data 1

Genes (784): ARHGAP26, TBP, SALL4, AKAP9, WWP2, TAT, PDE4D, CACNA1D, PHOX2B, CDC6, BIRC6, EXT1, GLI1, PAX7, CREB3, CDK12, SMARCB1, H3-3A, IL6ST, DAXX, TNF, CDK6, DEK, SFPQ, RDM1, NUMA1, KEAP1, NIN, TRAF7, CBLC, MPL, CCNE1, LARP4B, ETV1, AFDN, SMAD2, C6, MMUT, PTPRB, RPN1, HIP1, SMC1A, MTA1, PRKACA, SDHAF2, DDB2, LARP4, SSX1, PMS1, TCF12, MAPK1, SEPTIN5, ERC1, MUC16, CP, HOXD13, KLF4, PIK3R1, HMGN2, KRAS, ASXL2, MYC, POLQ, NCOR1, EPHA3, LMO1, CYP2C8, COL1A1, RUNX1T1, TNK1, PF4, NFATC2, STAG2, LPP, CDC73, STAT5B, CDH1, A1CF, ERBB3, EP300, FIBP, RUNX1, ZFHX3, KDM5C, KAT6B, SDHD, FOXP1, GATA2, BCL7A, NBEA, NUTM2A, RB1, CRNKL1, CNTRL, RNF2, RHOA, EBF1, TAF15, PTEN, CTCF, CCNC, MAL, ETNK1, FOXO4, SGK1, HLA-A, EXT2, EGF, ARNT, SRGAP3, HIC2, CCND1, RAP1GDS1, FOXR1, MUTYH, KAT7, IL7, FOXA1, NCOA2, FOXO3, TNN, THRA, MT3, NCOA1, B2M, CDH10, FAT3, CD274, FUBP1, ZNF521, TNFAIP3, ZNF479, CD2, CIITA, KMT2D, BCL11A, EPHA7, NRAS, FAT1, VTI1A, KMT2C, SMARCD1, EIF4A2, MAX, TCF3, KNSTRN, CUL3, TEC, PDGFRA, ERCC4, FGFR4, PSIP1, CBFA2T3, RPL5, DGCR8, SP8, EIF1, SETBP1, AK3, HRAS, FGFR2, IDH2, ASPSCR1, POLG, TRIM24, CD27, LEF1, SS18L1, ARID1A, CTNNA2, RABEP1, CHD7, CANT1, GATA3, TH, GK, ZNF384, BLM, ACVR1, KDM5A, GNAS, TFRC, DNM2, FBLN2, NFE2L2, TLX1, CREBBP, PABPC1, STAG1, BAP1, CARS1, GNA11, ARID2, CDKN1A, MLLT3, DICER1, MB, ANK1, SPECC1, XPA, USP6, APC, MLLT6, CA1, AIP, FAS, HLF, MUC4, ECT2L, PRCC, NRG1, KAT6A, EZH2, HMGA1, TBL1XR1, MGA, BCL11B, F5, RGPD3, RGS7, NFKBIE, KCNJ5, S100A7, BCL2L1, SS18, CLP1, SEPTIN6, MYO5A, CHD2, JAK3, HNF1A, PPP6C, TGFBR2, SMARCE1, ABL2, IK, NFKB2, ATIC, APOBEC3B, BCOR, KIAA1549, TMEM127, GOLGA5, PRDM16, ARHGEF1, RET, ITK, CA4, MN1, FSTL3, DDX1, FCGR2B, COL3A1, PBX1, P2RY8, PRF1, ID2, MEN1, CD79A, CDH11, CRTC3, STAT3, CREB3L1, TCEA1, TRIM2, MAP2K2, ERCC2, CRLF2, EPAS1, JAK1, MSN, TSC2, ERCC3, CBL, PTPN6, TF, CD74, NFIB, BRD3, SMAD3, NCOA4, BCR, WAS, CLTCL1, DNMT3A, NBN, FCRL4, ZMYM3, MED1, CREB1, NFE2, DRG1, LMNA, CALR, SBDS, AMT, RNF4, NCKIPSD, RP1, MSH2, CAMTA1, FAM135B, RMI2, NDRG1, MYH11, MYOD1, POT1, FBXW7, PAX5, REL, DCD, AFF4, SRC, NT5C, VHL, DCTN1, SF3B1, UBR5, EZR, ABI1, ZNF429, TK1, GC, FANCA, SUFU, MECOM, STIL, EED, ZNF331, CSMD3, EPS15, CXCR4, FANCE, SDHC, MITF, MSI2, PPP2R1A, FLT4, TSHR, SPOP, PDE4DIP, BARD1, NSD3, SPEN, SEPTIN9, HIF1A, GOPC, FHIT, CCDC6, EBP, HOXA9, RCE1, CLIP1, IST1, IKBKB, PAFAH1B2, NUTM1, GATA1, NF1, TAF1, CS, NONO, MAP3K13, CRTC1, LCP1, ELF4, DNAJB1, ESR1, PDGFB, PAX3, PTPN13, PBRM1, FBL, FIP1L1, MAML2, STK11, ALDH2, CNTNAP2, AK1, ITGAV, RAD51B, XPO1, FANCD2, RAF1, DDX3X, SI, TCL1A, PTPN1, COX6C, WIF1, C7, RBM10, ATRX, NUP98, HNRNPA2B1, BRIP1, TBXT, ERBB4, SUZ12, KLF6, BMPR1A, PHF6, ETV5, BCL3, DCAF12, GRM3, TFEB, EWSR1, NCOR2, RAD51, FGFR3, ELK4, CCNB1, F7, AFF1, POLD1, TMPRSS2, WNK2, WDCP, RPL22, AKT3, ZNF2, CEP89, SRSF3, RAC1, RANBP2, ATR, MTOR, PARG, POU5F1, PRKAR1A, CTNND1, FLNA, PIERCE2, KLK2, CR1, CCND2, BCL2L12, BCL2, PWWP2A, PRDM2, IL21R, TPR, TRRAP, COL2A1, PDCD1, TNC, TRIM3, FLCN, RSPO2, PER1, THRAP3, ZCCHC8, CCND3, DDX5, PLCG1, UTY, MALT1, MAP2K4, CD28, GNAQ, FOXO1, ALB, RECQL, NPM1, F3, RSF1, PRKCB, LIF, KDM6A, OXR1, AKT2, BRCA2, SMAD4, CHST11, RAD21, PICALM, CDKN1B, XPC, TP53, HSP90AB1, CDX2, FNBP1, ASXL1, BIRC3, ARAF, BTK, C2, CDK4, TG, EIF3E, ELF3, MAP2, DDR2, TFPT, SMARCA4, HEY1, RNF43, IL2, LRP1B, YWHAE, ROS1, ELL, HMGA2, COA1, ZNRF3, APOB, FES, ARHGAP5, LSM14A, MLF1, HOOK3, PCM1, PTPN11, MYCN, ATP2B3, LRP1, NF2, MNX1, AK2, PPFIBP1, TOP1, MLLT10, FLI1, BMP5, NT5C2, TAL1, SLC45A3, RECQL4, PDGFRB, RIN2, NR4A3, FANCC, USP8, SSX2, ACSL6, LYL1, TBL1X, LRIG3, SFRP4, H3-3B, LIFR, ERCC5, BCL9L, WRN, IKZF1, PPM1D, MYB, CLTC, C3, IL7R, CNBP, ATM, TPM3, SIRPA, FBXO11, NOTCH2, DDX10, DCT, POU2AF1, RNF213, ZNF3, KDSR, TERT, TRIP11, GPHN, TENT5C, CHEK2, NSD2, IL6, NAB2, CTNNB1, TCP1, BUB1B, MB21D2, TSC1, BCLAF1, JAZF1, AXIN2, KMT2A, CTNND2, RD3, CA2, PTK6, ZBTB16, LSM1, SYK, MYD88, EML4, PIM1, NSD1, RCC2, RHO, PPARG, AKT1, SMO, CBLB, TNFRSF14, CASP8, AFF3, PIK3CB, PLAG1, ACVR2A, PAX8, PIK3CA, STRN, CUX1, PDCD1LG2, CDC7, CD209, JAK2, PRPF4, FLT3, AR, ATF1, RLF, MAP3K1, EIF1AX, TCF7, PREX2, CDKN2A, C5, BRD4, CD7, MED12, RBM15, MSH6, FAT4, TFE3, FANCG, ECT2, RAN, ARHGEF12, CHD4, NOTCH1, NTRK3, KDR, ALK, CSF1, SDHA, DDX6, CBFB, CD79B, ACKR3, QKI, CHCHD7, NACA, ZBTB1, ID1, SH3GL1, GRIN2A, FAH, SETD2, TP63, PRDM1, LHFPL6, BCL9, MDM4, NTRK1, SDC4, F12, GMPS, HOXD1, CCR7, PTCH1, F2, IDH1, FUS, FAM131B, RARA, TRIM27, ATP1A1, ERBB2, TFG, NUTM2B, KIF5B, CSF3, ZRSR2, ETV6, KIT, ISX, HR, CYLD, OTC, PDC, TET1, PTPRT, PSD, ZNF19, CREB3L2, NTHL1, PRRX1, CHIC2, CSF1R, BCL10, PRPF40B, MT2A, MUC1, LASP1, TCF7L2, IL21, MDM2, SHTN1, HOXA1, SH2B3, FST, ELN, MYH1, SDHB, BCORL1, BRAF, SF1, IRF4, TNFRSF17, MRTFA, VAV1, WT1, FH, LZTR1, CSF3R, RALGDS, DCC, ETV4, STAT6, ABL1, ZEB1, RPL10, RSPO3, HSP90AA1, WWTR1, DROSHA, PC, CDKN2C, PMS2, TBX3, PML, BCL6, MYH9, MET, GAS7, CARD11, POLE, YOD1, CNOT3, UBP1, BUB1, SET, GPC3, ROBO2, BRCA1, KL, PTPRK, CEP43, LMO2, HERPUD1, CDH17, NUP214, PTPRC, TRIM33, AXIN1, ARID1B, TET2, SLC34A2, CCNB1IP1, TPM4, MLH1, SP1, LCK, MLLT1, FKBP9, CIC, KTN1, CDK1, CNBD1, KNL1, FGFR1, LAT, ERG, PALB2, ACSL3, SKI, MAP2K1, EGFR, SND1
Column: 41525_2021_229_MOESM2_ESM.xlsx-Supplementary_Data_1r-Unnamed_9
Caption: Table **1**  Supplementary Data 1

Genes (687): EML4, CDX2, SET, TERT, MAP2, PML, CDC6, USP8, AMER1, DDX6, GOPC, COA4, CSF1, SDC4, CHST11, ALDH2, THRAP3, FOXL2, LHFPL6, ATF1, CUX1, ZNF331, FAT3, ATM, EPHA7, CAMTA1, NTRK3, FANCF, MITF, HSP90AB1, AK2, EBP, ACKR3, GAS7, NUTM1, KLK2, P2RY8, FAT1, H3-3A, CIITA, RBM10, TCP1, MLLT1, PICALM, ETV6, MALT1, PRF1, SSX1, RGS7, EIF3E, PTCH1, SFRP4, RAC1, EN1, ROS1, VHL, YWHAE, ATRX, CXCR4, A1CF, FBLN2, CHST1, MRTFA, HNF1A, SEPTIN6, PHOX2B, SS18, PTPRT, ID2, TAF15, NBEA, RABEP1, BRIP1, PAX5, KIF5B, HMGN2, ELL, PCBP1, USP6, BCL2L1, CDKN2A, FBXW7, PER1, PDGFB, WAS, LMO2, BCL9L, MECOM, SMC1A, CDKN1B, CALR, ZNF384, NFATC2, RB1, PMS2, MAP2K4, MAML2, MGA, DICER1, TCEA1, F3, MAX, TRIM2, DNAJB1, AFF3, RNF213, CNBP, KEAP1, GPHN, PDE4D, PTEN, ACVR1, MYOD1, MAP3K1, TET1, LZTR1, CEP43, CP, CDH17, RUNX1T1, KTN1, EPS15, BAP1, GATA1, SS18L1, DRG1, NPM1, CBFA2T3, CCND1, EWSR1, MLLT11, EIF1, CER1, SOX2, FUS, BARD1, DCC, CA4, CTNND2, CD79B, FLT3, SLC45A3, PRCC, SDHC, SMARCA4, SI, BUB1B, ACSL6, NFKB2, ELN, TRAF7, KLF4, RALGDS, AMT, KMT2A, ACVR2A, APC, HOXA11, LSM14A, ARHGAP5, THRA, PDGFRA, TRIM3, TBX3, IL7, ERCC3, SF3B1, APOB, SIRPA, CDKN2C, STAT6, NFKBIE, EXT1, TRRAP, DCAF12, TRIM24, GC, FANCD2, DDX10, FAH, PARG, NCOR2, TAT, FLI1, CDK1, NUTM2A, FOXO4, ETV1, TBL1X, PSIP1, MED1, GPC3, FAS, SMARCB1, TFEB, SGK1, CTNNB1, FANCC, MAP3K13, CD7, SMO, BRAF, LMNA, SYK, TPM4, CBL, FAM135B, RAN, SMARCD1, PCM1, OLIG2, HRAS, ERCC5, BCL11B, FEV, QKI, HOOK3, CHD4, BTK, PTPRC, LAT, RLF, KAT6A, CR1, TBL1XR1, FAM131B, SHTN1, PPFIBP1, BCORL1, CUL3, DCTN1, CCNB1, CREB3L1, RUNX1, EIF1AX, PRDM1, TBP, SFPQ, MLH1, CRTC3, CLIP1, GNAS, PHF6, AK3, CHIC2, ISX, ERBB3, LARP4B, GK, CANT1, TNN, MLLT6, TAL1, CLTC, IKBKB, RAD51, TSC1, MUC16, MNX1, POLQ, IL6, MYC, PPARG, KLF6, EXT2, PC, C3, COA1, NUMA1, FHIT, RDM1, FOXO1, UBR5, HOXD13, WT1, SMARCE1, WRN, KIAA1549, RARA, ZFHX3, ARID2, TPM3, KMT2D, CD27, ATIC, F5, C5, MAP2K1, DCAF12L2, CACNA1D, HLA-A, TNC, TF, ASPSCR1, POU2AF1, TPR, PIK3R1, SND1, TP63, ZNF521, TNF, STRN, PPM1D, HOXA13, HOXA1, CYLD, CD274, CSF1R, TGFBR2, MSN, SDHD, HOXD11, SDHB, CDKN1A, ZNF429, HMGA2, FLCN, NF2, RNF4, KAT6B, PRPF4, SH3GL1, CREB3L2, PTK6, C2, ERCC2, BMPR1A, PSD, CD209, BCR, SPOP, SP1, ZNF3, GNAQ, RD3, NFIB, FGFR2, BTG1, COL2A1, TCL1A, EZR, CREB1, PABPC1, CDH1, RAD21, CCR4, DGCR8, GRM3, PTPN6, MSH2, ZMYM3, STAG1, RNF2, PRRX1, ATP2B3, OTC, TH, LIFR, TNFRSF17, PLAG1, CHD2, SRGAP3, RBM15, OMD, DCT, VTI1A, CCNE1, DNMT3A, NSD1, MDM2, ID3, HIF1A, TFPT, BRD4, TEC, RHOH, KNL1, MB, DDX5, PDCD1LG2, MYH9, LMO1, EPHA3, DDIT3, ARID1B, SDHAF2, C6, TNFRSF14, MMUT, EBF1, MET, FBL, CRTC1, CARS1, MN1, CBFB, KDSR, TCF7, AFF1, ASXL2, HR, FNBP1, KMT2C, CCND2, BRD3, AKT3, ESR1, DDX3X, EZH2, STAG2, LARP4, CD28, TMPRSS2, IDH2, NUP214, PDGFRB, AFF4, JAZF1, ECT2L, BCL3, LSM1, PBX1, PRKCB, SRC, CARD11, ZNF2, EPAS1, CHD7, COL3A1, CBLC, NUTM2B, BMP5, FANCE, RANBP2, RAP1GDS1, HIC2, CSF3R, TCF7L2, JAK1, AKT1, PAX3, KDM5A, BCLAF1, LEF1, LRP1B, OXR1, STAT5B, KNSTRN, ACSL3, SUFU, LIF, TENT5C, EED, ARHGAP26, CSMD3, RCC2, HOXA9, IST1, SPEN, AKAP9, TRIM27, BUB1, ERC1, CYSLTR2, PLCG1, TLX1, TFE3, MEN1, GATA3, ERBB4, ATP1A1, PPP6C, NCOA1, BCL9, PDCD1, CDC73, PTPRB, CDK6, MAF, GMPS, BCL2, RSPO2, FGFR1, RMI2, NFE2, TRIM33, PDC, LRP1, MAL, SH2B3, CHCHD7, RET, STAT3, TSC2, WWP2, CD2, CCNC, RHO, KDM5C, MT3, MSH6, YOD1, NBN, XPC, HNRNPA2B1, ABI1, GATA2, RIN2, TFG, ECT2, FOXP1, CDH11, EP300, H4C9, HERPUD1, ERCC4, RNF43, ETV5, IL21, NOTCH1, CTNNA2, SBDS, BCOR, PIK3CB, IL2, IRS4, APOBEC3B, EGFR, WNK2, KRAS, CCND3, LASP1, SALL4, AXIN1, SRSF3, PTPRK, CBLB, FOXA1, FUBP1, ASXL1, XPO1, ANK1, LRIG3, CCNB1IP1, DROSHA, JUN, NR4A3, ITK, DCD, TMEM127, S100A7, CNTNAP2, TCF3, CEP89, FCGR2B, MYCN, RSPO3, MYCL, CREBBP, PRDM16, HEY1, ARID1A, FEN1, RP1, CREB3, PAX7, TBXT, F12, TNK1, TSHR, LPP, PIM1, KDR, ARHGEF12, AR, CCR7, PRKAR1A, GRIN2A, HIP1, NKX2-1, MAFB, SETD2, NF1, FAM47C, ZNF479, TP53, WDCP, HOXC13, NCOA4, EIF4A2, DDB2, BIRC3, MAPK1, HOXD1, ID1, FGFR3, FANCG, MYB, PREX2, PDE4DIP, IL7R, IL21R, TNFAIP3, ZCCHC8, RECQL4, SF1, NOTCH2, ROBO2, CYP2C8, KIT, AXIN2, TK1, PALB2, NONO, IK, MLLT3, BCL7A, DEK, FOXO3, FCRL4, FANCA, SLC34A2, IKZF1, SEPTIN9, ZBTB16, SP8, RGPD3, FGFR4, ELF3, NT5C, FST, SMAD2, BRCA2, DAXX, C7, PPP2R1A, SKI, IRF4, ABL1, HLF, BCL11A, PIK3CA, CCDC6, ZNRF3, BIRC6, XPA, CTNND1, ARNT, TFRC, ETNK1, JAK3, MUC4, RPL10, ELF4, CD79A, NSD2, BCL10, TOP1, CDH10, HOXC11, PRDM2, PRKACA, FLNA, ALK, AIP, ITGAV, MB21D2, ARC, SMAD3, KDM6A, ABL2, BCL2L12, PAX8, RPN1, SDHA, HMGA1, SUZ12, H3-3B, CTCF, MT2A, UBP1, COL1A1, PTPN1, SMAD4, ATR, AKT2, MYO5A
Column: 41525_2021_229_MOESM2_ESM.xlsx-Supplementary_Data_1r-Unnamed_12
Caption: Table **1**  Supplementary Data 1

Paper: PMC8361094 (part 18 of 21)
